Gene lists read by software from the paper's tables and supplementary files (Rummagene). Names were converted to human gene symbols, whatever the organism studied; row order is not kept.

Genes (969): DDIT4 SLC40A1 RPL27 KRT5 EIF4H CXCL12 HLA-A CD24 COX7B ELOVL5 REXO2 YBX3 C1S PSMB3 MAGED2 PI15 RRAD SPDEF GSTP1 NDUFA13 CHI3L2 MGST1 GNPAT RPS20 MMP7 TPM3 CST6 TUBA1A ME2 LDHB KLF6 CCL28 RBIS RPS6 SRSF9 MFGE8 KRT7 SYNCRIP SSBP1 LY6E CANX SRP9 CAPZB CNBP COX6B1 MCL1 SGK1 SAA1 MPZ RPLP1 TSC22D1 RAD21 MT-ND3 IDI1 LUM CD81 MYL9 RPL9 PARP1 RPS27L VIM CALU WFDC2 TIMM8B RPS17 ACKR1 ELAPOR1 COL4A1 MTPN S100A16 POLR2K IER3IP1 SFRP4 PSMB4 RPS12 IMPDH2 CITED4 A2M RPL7 RPS25 PLAAT4 GLUL HLA-E EEF1A1 IL32 XBP1 CUL2 ACADVL IL7R COL6A3 TMBIM6 SNRPG UBC SLC39A6 FDPS SPIB TM4SF1 WNK1 FOSB SEC22B NDUFB7 NDUFC2 BRI3 COL4A2 SLC25A3 SLPI TUBB CEBPB SF3B6 VCAM1 ODC1 KRT6B RPS2 PHLDA2 REEP5 MRPL51 RPL29 ZNF385B NOTCH3 CCT5 MYL12A CDKN2A WARS1 TMEM59 HSPA1A PLVAP RPS8 CXCL14 HLA-DRB1 ACTN4 EFHD1 EEF2 APOE PTN PPIA CALML5 TMSB4X RPS19 TXNL4A MT-CO3 COXFA4 CCN1 HTRA3 SEC61B VGLL4 HNRNPA2B1 DNAJA1 PTTG1IP SKP1 CD9 PCBP2 TMEM258 TIMP3 TOMM5 RPL21 AGR2 SET IRF2BP2 MMP1 VPS4B RPL30 RRM2 LTB NCOA7 JUND EPHB4 ENG BST2 ARPC1A MT2A MYC ARF4 GASK1B LTAP1 RPL31 SLC5A6 NDUFB4 CTSS ADIPOR1 SPARC TYROBP CLU RPL18 CTSC SDCCAG8 PABPC1 SNRPB CD59 LDHA ARMC10 GABRP FKBP4 S100A11 PRSS8 SFN GNG5 MAZ GAPDH HLA-DPA1 ELF3 MLPH ITGB2 RPLP2 POSTN CDC42 CEBPD CD164 MORF4L1 KRT6A PARD3 CNN1 IPO7 GSTM3 MT-CO2 C1QA KRT15 FADS2 DSG2 RARRES1 YBX1 NPC2 C12orf57 RPS23 UCHL1 CXCL9 CCT3 NCOR2 OXTR CYP26B1 ZFP36L1 UQCRC1 UBE2S CSDE1 C1QC ERRFI1 HMGN2 ZFP36 CTSH HBB TFAP2A LAMB3 ST13 RPL38 FN1 COX6A1 RBP1 YWHAQ RHOB COX7A2 COL18A1 ANAPC11 EEF1D PRDX6 PRMT1 GNB2 EIF4A2 HEBP2 ENO1 COTL1 RPS4X PDCD5 HMGB2 PRKDC PDIA4 PPP1R27 DYNLRB1 CALM3 SAA2 RPL35 TXNL1 H3-3A LAPTM5 RPN1 CRABP2 HNRNPK RPL28 ITM2B COX4I1 GNB1 RPL36AL ZNHIT1 HNRNPU MT-ND4L CCNI HDGF TPM2 SERPINE1 CALR STAT1 CAMTA1 ATP6V1G1 LSM4 MYH9 COL12A1 PPA1 GRN CTBP1 MRPS21 FABP5 TM9SF2 CCND1 CD63 MT-CYB AMIGO2 MT-ND5 FOXM1 SAT1 NACA RPL7A CSRP1 CCL17 ACOT13 CTXN1 S100A7 MGST3 NR4A1 MEST HLA-DQA1 PSMB2 ACTR3B DPY30 SF3B5 MZT2B GTPBP4 H3-3B HES4 NFKBIA ILF3 ACTG2 THBS1 CXCL10 KRT18 DCN RBBP4 CALM2 CBX3 ERGIC3 EEF1B2 SRGN FAU APP NUDT5 NDUFA9 ACTN1 ALDH7A1 RPL5 ODAM ILF2 IER2 SLC12A2 RPL39 COL1A2 CSTB NDUFA3 CCL21 TUBA1B BTF3 TBCA ANXA5 TCP1 HSP90AB1 RAN GGCX LYZ RNF19A OST4 RPL37A NENF UQCR11 CKS2 HNRNPC SNRPE ANXA1 MT-CO1 TGFBI TYMP ACLY VMP1 PTGES3 VWF NPM1 HTRA1 MT-ATP8 DYNLT1 MYH11 AREG MDK TFAP2C NME1 CENPW HNRNPA3 NDUFB9 RPL13 EIF3H C6orf62 NFIB CRABP1 BBLN PKM C1QB SOD1 IFI27 UQCRB NDUFB1 DUSP1 EIF1 MMP9 CCT8 ARPC1B RPS3A LGMN CXCR4 GUK1 ATF3 WLS RPS13 HLA-DPB1 CD52 RPS9 DDX5 ARGLU1 NDUFS5 SQSTM1 POLR2J SLC25A5 KRT19 ARHGDIB HNRNPD EIF3E COL6A1 SERBP1 RSU1 CHI3L1 ANXA2 NOTCH2 LAPTM4B HLA-B S100A14 S100A10 PPP1CB NHERF1 POLR2L POLR2I HDLBP CLDN4 MYLK STAT5A KLK10 SERF2 TMEM9 EPCAM DSP SRM RPS26 MARCKS APOC1 MT-ATP6 FOS RAB2A RPS7 CTSA RPL36 SPINT2 HLA-DRB5 SH3BGRL3 PCNA RPL11 ROMO1 SEC61G AGR3 REPIN1 TAGLN2 ANAPC16 COX5B ACTB MARCO HSPB1 SMIM22 YWHAG HNRNPA1 COL1A1 ANKRD30A RAB7A HMOX1 KRT23 FTH1 ARPC3 ITGB1BP1 SRI CD14 HSPA8 RTN3 LAPTM4A PGR SDHC PSMB1 PERP DSTN LGALS3 CCL19 PARK7 TRMT112 BGN C19orf53 SUMO2 TACSTD2 RNPS1 PET100 CFL1 SRSF5 CACYBP FCER1G LRATD1 WAC FAM171A1 DCDC2 LARP4B RPS3 CXCL13 PRDX2 HLA-DRA TLE5 S100A13 HNRNPDL CCN2 FASN FTL ABRACL CD151 S100A9 HAND2 PTMA TXNDC17 CXCL2 CHCHD2 SSR2 PDCD4 GTF2I SUB1 EIF4G2 COL6A2 GPNMB FBXO32 JUP PPIB SSU72 MAP3K12 NT5DC2 ISG15 RPL10 MT-ND4 CRYAB DNAJB6 SNRPF NTN4 NUPR1 IGFBP7 GTF3C6 IGLL5 RPL41 RPL27A EIF4A1 COX17 EIF3K CLDN3 YWHAE RPL4 TNC ARPC5 LSM7 NME4 MUCL1 STMN1 RPS10 TXN SOX4 DAP3 TNFSF10 PFN1 RPS11 RTN4 TPD52L1 RPL18A FDCSP LRRC75A RPL26 UQCR10 CIRBP ADIRF FRMD4A RPL32 PCBP1 TPBG PRELP RGS1 IFI6 VDAC3 SLC25A39 RPS27A HMGN3 MT-ND1 YPEL3 DYNLL1 PPDPF PTHLH RPL34 RPS5 TTYH1 KRTCAP2 SPARCL1 PLXDC2 NET1 EDF1 SDC1 GNAS COMP NDUFA1 COX8A RPL10A TMEM256 HNRNPL CD44 RPL14 JUNB RPS16 SFPQ FIS1 TFF1 RPS29 COL5A2 RCAN1 VAMP8 TRA2A HMGN1 H1-10 TBX3 RBM8A ATP1B1 NUCKS1 SNX3 GDF15 PKP1 TSC22D4 RPLP0 PIP GATA3 IFITM3 HSPD1 AHNAK ADNP2 GSN RPN2 SEPHS1 PEBP1 RPL6 PTMS ARL6IP1 DHTKD1 DSC2 PRDX5 PIK3R1 ECRG4 RPL15 BSG PPP4C FBL NICOL1 SLC7A2 SMARCC1 APOD KRT8 TMSB10 SNRPD2 IRX3 SPP1 ATP6V0E2 SNRPD1 TPM1 HSP90AA1 KLF5 AQP1 SYNM NAP1L1 TIMP2 COL3A1 APLP2 NNMT RPL8 CTSL SRSF3 NINJ1 RPSA VCAN TP53 CYP27A1 HSP90B1 ADAR SERPINH1 H2AZ1 CILP FLNA CCL22 C1R B2M MDH2 PYURF KIF5B RPL37 LMO4 CCDC80 IGFBP5 FCGBP UBB PDIA6 CDC123 HLA-C SCGB3A1 WDR83OS TFF3 TUBA1C MT1E PDAP1 GAS6 YWHAZ MARCKSL1 TMSB15A COL17A1 SCUBE2 PSAP PDK4 COX7C MIF SRSF7 CTNNB1 GJA1 FRZB ACAA2 EIF4B RPS24 CST3 MRPL33 TMA7 SCPEP1 HDAC2 TPM4 AZGP1 NDUFAB1 ITGB1 S100A8 SFRP2 RPS28 THY1 EIF5A PFN2 SERP1 P4HB RPL19 TAPBP ENY2 ZG16B NDUFB11 FABP7 RCC2 S100A2 KDELR2 MEX3A PFDN5 SOX11 SRP14 COL5A1 NDUFB3 YME1L1 LAMTOR4 CD74 HMGA1 RPL23 TAGLN PRDX1 LGALS1 FOXA1 TAF10 S100A6 LAMP1 NSA2 RPL24 RPS21 EIF3M FUS BAMBI COMMD6 TM7SF3 NDUFC1 HMGB1 SERPINA1 CX3CL1 OAZ1 SLC25A6 CCNY CTSB THBS4 LSM3 ACP1 MTCH1 DBI DEFB1 RHEB CSTA MMP10 TIMP1 PIGR TIMM17A MCM7 YWHAB MGP ATP2C1 CKS1B CUTA SYNC PTPRF COX6C XRCC5 UBE2C CST1 RPS27 BANF1 C3 SCGB2A2 MLF2 SFRP1 TMEM123 GPX4 DDX17 TOMM7 PSMA7 UQCRQ UQCRH ELF5 PTGDS CCL20 ACTA2 CYBA HLA-DQB1 TSTD1 RPL35A BTG1 TMED2 UBE2D3 IL6ST LTF PHB2 PSMD4 MLIP RPS15A SOX9 NONO MYL12B RPL36A LMNA PLAT SOD2 PPP1R14B MMACHC BRK1 ENSA PCSK1N TSPO KRT14 TXNIP RPL23A NHP2 JUN ZFP36L2 UBA52 SERPING1 MT1X CKAP4 RPS18 LMAN1 EIF3L UCK2 KRT17 RPL12 UBAC1 CDH1 HINT1 EGR1 ARF1 RBM3 RPL3 TOMM20 TPI1 MMP11 PRRG3 HLA-F RAD23B GDI2 SCD ANO1 FXYD3 PPP2R1A AEBP1 TGFA ACTG1 RAC1 TUFM RAB18 STRAP MYL6 ADAMTS4 TAP1 SSR4 HSPE1 CCL5 RPS14 DST STC2 NR2F6 NDUFB2 HSBP1 FTO NDUFS2 SEMA3C ADI1 PFDN2 RPS15 ARPC2 CTSK KCNC2 TPT1 RBM17 RPL13A MICOS10 IGFBP4 CCL4L2 NUCLEOLIN NDUFA11 ARRDC3 KRT16 MT-ND2 ATP6V1F CORO1A RPL17 C1orf198 JTB ICAM1 LAMTOR5 NDRG2 HNRNPH1 MORF4L2 RHOA KDM1A CTSD CYP1B1 PPP1R14A DSG1 JCHAIN CCDC152 CD47 HSPA5 RPL22 ANP32B UBL5 SMDT1 RNASE1 CAPNS1 FLNB SARAF MRFAP1 FKBP1A
Column: 41467_2025_63185_MOESM6_ESM.xlsx-Fig_2-SpaIM; 41467_2025_63185_MOESM6_ESM.xlsx-Supplementary_Fig_1a-SpaIM

Genes (968): POLR2L HMGN3 SRSF9 TYMP RPL36 MT1E STARD7 ARL6IP1 GJA4 TRIM28 UBE2C TTYH3 ELF5 LCN2 RAMP2 VEGFA HBA2 TPI1 ACTG1 GATC PRDX1 RPL27 RBBP4 CD79A CALM3 HNRNPC LAMP1 EIF4A1 CCN2 AGRN AUP1 APOC1 SMC4 ZYX LSM7 RER1 RPL39 COXFA4 C1S HMGB1 SLC3A2 EIF4EBP1 SERPINH1 SMIM22 RARRES2 RPS5 TAGLN HMGN1 PCBP2 CD24 RPS12 RBP7 SF3B6 COL1A2 CLPTM1L NDUFB3 CDKN2A NUCLEOLIN DCXR CD151 S100A6 DSC2 RPS27 RPS17 SLC16A3 S100A13 HNRNPA3 PPDPF MZB1 ANPEP ERH PRKDC HSP90AA1 SLC25A37 CDC42SE1 CANX CXCL8 POLR2K LMNA DCN NUPR1 LGALS3BP SULF1 RAD21 PRMT1 CHCHD1 CD47 CTHRC1 RDH10 MAP3K12 COX20 TRA2A EIF3B XRCC5 MT-ND1 NDUFB6 SRRM2 DBI ARPC1B WDR45B SKP1 GNAS PSMC3 ARPC4 SLC25A10 CHCHD2 TUBB H3-3A NDUFB4 LAMTOR5 VWA1 BSG RPL17 RTN3 ITGB1 CD44 NDUFC1 SYNGR2 RPS7 DNAJA1 HLA-DQB1 PRKCSH TEN1 RPL24 TMEM258 SNRPG LTF NDUFB2 YWHAG PERP LBR SPINT2 CNIH4 TM9SF2 FTL COL3A1 OLFM1 SLPI IRF2BP2 PPP1CB UFC1 CD63 PRRG3 APLP2 MZT2B LGMN CCNL2 CRABP2 ITM2B HLA-E MUCL1 COX8A MRPL33 SPP1 ACOT13 PPP2R1A MCM3 GPX4 ANTXR1 S100A7 CUTA PDGFRB RPS25 HNRNPU CENPF IGFBP4 MZT1 SERINC2 CD52 LMO4 SRP14 RAN CKS1B CFL1 UQCR11 RPS9 SLIRP CSN1S1 HDAC2 CLDN3 CLTA PFDN5 RPL34 GSN HTRA3 CCT7 RPL12 COL4A1 HP CCL2 MRPL20 LUM SAP30BP UQCRQ A2M BRK1 CST1 ATOX1 CCT3 PSMA2 HLA-DQA2 SNRPF PPIB COX4I1 GNG5 NDUFA6 ADAMTS4 FNDC1 RPN2 VAMP8 H2AZ2 MRPS7 NONO NDUFS6 THY1 MT-ND5 RPL36A TOMM20 RGS5 LGALS3 LDHA RNF7 AEBP1 MT-ND3 CD164 TBCD NHERF2 FTH1 MACROH2A1 S100A10 SERP1 HMGA1 H2AZ1 RANBP1 PSMD1 HSPB1 MT-CO1 CD9 TSTD1 RAB7A GDF10 HNRNPK IGLL5 PFN1 H3-3B AURKAIP1 PRDX5 IFITM1 KRT7 PPP1R1B CNBP HNRNPL TP53I11 PSAP FDFT1 GALNT1 GAS6 PARK7 HINT1 GAPDH LBH RPS27A CTSD RPS3 SLC5A6 PTK7 RPL29 UBC MT-CYB DUSP23 TIMP1 ATP1A1 KRT16 ATF4 ITGB4 RPS19 CYB5A EIF1 RPL4 ANXA7 IGFBP3 RPS16 RPL3 NREP NDUFB9 RPN1 GRN POLR2I HSPD1 COL1A1 JCHAIN OLFM4 NPM1 CTSL TMCO1 VMP1 PFDN2 MT-ATP6 NME1 EIF5A BTF3 RPL41 BEST1 RPL18 OLFML2A MMP7 TM4SF1 PDCD6 MCL1 SAT1 FOS RPL27A KLF2 RAD23B MYL12A SLC34A2 CYBA LAPTM5 CKS2 SRP9 POLR2J LAPTM4A RPS26 COX6A1 DDX5 RPL23 EIF4H ARPC1A MRPL12 DDIT4 RAB25 LGALS1 ENG GABRP CDK1 CRISP3 ILF3 PIP COL5A1 RPS6 PTP4A2 NDUFB11 MYL12B RPS29 AP2S1 LAMTOR4 MMP1 HLA-A BCL3 NME7 PPIA TUFM RHOB SRGN CD99 RAB1B GSTP1 MGST1 SSR2 C3 BOLA3 SFRP2 ARGLU1 NBL1 MRPL14 COX17 SRSF3 ATP2C1 COX6C RBM8A LSM14A UCK2 CD68 PECAM1 RHEB APRT MXRA8 TCP1 KRT19 PSMB4 NDUFS8 H1-10 SOX4 SSU72 TAPBP UQCR10 RAB2A NEDD8 ALYREF ACTR2 APOE EGFL7 KRT6C HNRNPUL1 ARHGDIB HMGN2 PGAM1 MCAM ILF2 BZW2 HAMP RPL21 CCL4 MAT2A GNB2 PRSS8 OST4 LSM4 DDB1 PSMA4 MARCKS HSP90AB1 TSPO MAZ ABRACL SQSTM1 RPL13A WFDC2 ITGB6 NUDT1 RPL9 BZW1 SNRNP200 FABP7 ITGA1 MDH2 TUBA1C BGN FBL YBX1 ANXA2 CDKL1 EIF2AK1 TXNDC17 PGK1 MMP3 RPL19 SLC25A5 COX5B TMED2 RPL13 EMC10 CTSH SSTR1 LTB MYH9 CXCL13 PAIP1 MT-ND2 RHOA CD14 CD93 LRRC75A SYNC IRX3 CBX3 GPS1 MORF4L2 SUMO2 DEK CD74 UBB HLA-DPB1 RPL18A RPLP2 RNF181 SPCS2 RPL26 S100A16 S100A11 NME4 FDCSP CRABP1 GNG11 HSPE1 MARCKSL1 SRSF2 SRSF7 NENF EEF2 JTB PDIA3 NUCKS1 FAU PIM2 HLA-DRB5 RPL35 NDUFA1 PRDX2 RPL10 CLU ISG15 TOMM5 HNRNPM MARCO PARP1 CCL19 SERPING1 TNFAIP2 CSNK1D CTTN FASN OAT MT-ATP8 MMP11 CRIP1 EDF1 SERF2 HMOX1 CALM1 PSMB9 ADH1B METTL9 GRB2 RPL28 RPS8 CD36 TXN COXFA4L2 IER2 ACTB TINAGL1 S100A8 ZFP36L2 CCT5 MGST3 HNRNPA1 ESAM MT1X MMP9 SSR1 TNFRSF12A HES4 SDC1 SLC38A10 COL6A2 MDK PSMA7 ZNF706 HTRA1 CRIP2 TGFBI FLNA HNRNPA2B1 FABP5 KLF5 CHKA RPL7 NAA38 RPS18 YWHAQ PRR27 CSDE1 COMP SUB1 CCL18 SET RPL11 FLT1 PSMB1 COL5A3 RPL30 COX5A KRT10 ACTN4 RPL38 MMP14 CTNNA1 GOLPH3 NDUFB1 LDHB SPARC FABP4 KRTCAP2 ENSA TIMP2 FSTL1 TIMP3 RPL31 RARRES1 EEF1A1 MAL2 S100A9 PYCR1 AP2M1 PODXL OAZ1 RPL10A CXCL10 RPL14 YWHAZ ENY2 SCGB3A1 PABPC1 SFPQ RPS21 HSP90B1 LLGL2 MS4A1 EEF1D ID3 CCDC80 ANAPC11 MT-ND4L ARPC2 COL18A1 CTSB SERBP1 EPCAM PDZK1IP1 MORF4L1 CEBPB TRIM47 METRNL TPM3 SNRPD2 CCT6A PTGES3 FAT1 TMC6 COMMD6 MT-ND4 GPNMB RPL32 EFHD1 RPL5 NHP2 SDF4 COL5A2 CSTB HLA-B TXNIP APLNR GSTO1 TFDP1 RHOC FDPS IGFBP2 LAMTOR2 CENPW ZCWPW2 TAGLN2 ELF3 PPP1R14B PYCARD SPTSSA ADAM15 GDI2 UBALD2 RPS3A UBL5 STC1 ARL16 HNRNPD PCNA CILP PTMA SYNCRIP HERPUD1 TOMM7 DYNLT1 CDC42 PLVAP FKBP1A RAC1 NDUFA13 MICOS10 CD81 PDCD5 TUBA1B NDUFS2 RPS28 IL32 PTP4A1 CTNNB1 DSG2 RPS23 LSR SEC61B PRELID1 COL11A1 C1QC ACP5 NPLOC4 PTGDS CSNK2B SDHC LSM3 HIGD2A GGCT KRT18 UQCRH RPS20 COX7A2 CAPNS1 HLA-C PTPRF RPS10 CST3 ODAM RPL37 HDGF NUP85 NDRG1 RALY COL15A1 EEF1B2 FXYD3 PSMB3 TMEM132A PKM UBE2E3 B4GALT1 VCP TPT1 F11R RAI14 RPS4X ANAPC16 TSPAN13 PDIA4 RPS11 MXRA5 NOTCH3 BRIX1 KDELR2 MT-CO3 RPLP0 HSBP1 NDUFC2 CAP1 LAPTM4B ATP6V1F PEBP1 GNPAT MMP12 CD59 ESM1 RBM3 GNB1 COX6B1 HSPA1A ENAH S100A4 NFIB P4HB TRMT112 TPM2 HSPG2 EFNA1 S100A2 RNPS1 CCT4 TES RPL6 KRT6A RPL7A SLC2A1 SRI C1R PPA1 TAX1BP3 LYZ TMA7 STEAP3 CALM2 RPL36AL XBP1 PSME1 RPS24 STMN1 LY6E BANF1 DERL3 CORO1A IGFBP7 CLIC1 VCAN MGP MYL6 TMEM123 WARS1 COPA YWHAE ARHGDIA POMP PEG10 THBS1 PDXK GUK1 TMSB4X DUS1L GANAB HMGB2 ENO1 PPP1CA FUS FCER1G HDLBP SPARCL1 PCOLCE MFGE8 CCL5 CD248 FN1 MSLN COX7C GTF2I UQCRB APH1A TIMM8B YWHAB ADAR NDUFAB1 CALR PTBP1 HLA-DRA CTSS SLC25A6 SSR4 SEC61A1 ARF1 ITGB2 MMACHC COL12A1 EIF3K ACTA2 CANT1 GGCX PFN2 HBB LSM5 EIF4A3 DSP IFI27 GLUL TMSB10 RPA3 IFI6 RPL23A VPS4B RPL37A ATP1B1 TBCA TIMM10 RPS15 WSB2 MT2A TPM4 HLA-DPA1 PPP4C CAPN2 PDIA6 TPGS2 TYROBP RPL35A SNX3 PET100 SCGB2A2 SNRPB PCBP1 ASAH1 NDUFA3 NOP10 ROMO1 SEC61G RPL8 RPSA CSN3 MUC1 ATP6V0B VWF PSMA1 HGS COL4A2 APP NDUFA11 SNRPC MIF PLAAT3 ARPC3 MT-CO2 NCKAP1 NACA HSPA8 TACSTD2 RPS13 SNRPE UBE2S RPS15A CAPN6 NDUFS5 PSME2 CYCS HNRNPAB COL6A3 BIRC5 LSM2 BRI3 CD34 CXCL17 CXCL9 CDK16 OLFML2B CNDP2 COX7B RPL15 SFRP4 NPC2 RPLP1 HNRNPH1 C1QA VTCN1 ST14 RNASE1 PLCG2 MRPS21 EIF4G2 COL6A1 DYNLL1 CAPG B2M KRT8 PSMB6 TNC HLA-DRB1 SH3BGRL3 DHCR24 IFITM2 HSPA5 AZGP1 PGRMC1 CLDN4 HEBP2 RPS14 KRT17 TK1 SERPINF1 RBP1 PLAU ARPC5 NARF ADM HNRNPF RAB1A TLE5 MMP2 PSMD4 VIM POSTN SOX9 TFCP2L1 EIF6 THBS2 YWHAH STK24 EZR TMED9 IFITM3 UBA52 TXNL4A C1QB MYL9 RPL22 IGFBP5 SMS RPS2 CTSC
Column: 41467_2025_63185_MOESM6_ESM.xlsx-Fig_2-Tangram; 41467_2025_63185_MOESM6_ESM.xlsx-Fig_2-SPRITE; 41467_2025_63185_MOESM6_ESM.xlsx-Fig_2-stDiff; 41467_2025_63185_MOESM6_ESM.xlsx-Fig_2-SpatialScope; 41467_2025_63185_MOESM6_ESM.xlsx-Fig_2-TISSUE; and 5 more

Genes (965): VMP1 EEF2 MCL1 TM9SF2 SOX9 ACTN1 TOMM20 TPD52L1 SAT1 MT-ND4L APOD COL18A1 PDAP1 H3-3A MT-CYB A2M AQP1 SLC25A5 CITED4 NNMT HLA-DRB5 CYP26B1 UBB ADAR RPL18 LMAN1 BRI3 RPL35 DSP CD74 PPIB MEX3A S100A6 FDCSP SSR2 VWF S100A16 GPX4 CALU FBL RPL4 MT-CO2 RPS10 HINT1 S100A10 NDUFC1 RPL27A TPI1 GNB1 CD24 COX7C RPL23 CCT3 COL5A1 RPS23 NDRG2 PSMB2 SERP1 MT2A RBBP4 EIF4H CBX3 PSMB1 PCSK1N PDK4 RPS29 CILP TFAP2C TMA7 HLA-E CYP1B1 GLUL RPS18 MGST1 MAZ HSPD1 POLR2J ITGB1BP1 RPL3 H1-10 MMP11 LAPTM4B IL6ST GSTM3 ILF3 TNFSF10 SCUBE2 HLA-DRA BSG ATP2C1 RAD21 AEBP1 SSU72 RPL36 SLC5A6 TIMM17A NR4A1 IL7R POLR2K NDUFAB1 RPL8 TLE5 FADS2 NOTCH3 EGR1 BST2 RPL10A ILF2 COL6A2 RPS8 ACTA2 NHP2 TYMP IFITM3 GDI2 RHOA STAT5A RPS6 WIF1 LGALS1 SFPQ RPL13 CCT8 IER3IP1 HNRNPL PGR KLF5 HMGN3 GNG5 UBAC1 THBS4 RPS7 SNRPD2 UCK2 THBS1 MYC S100A9 TAGLN CANX PRRG3 ACTR3B CCL20 SEC22B GNB2 PTMS MAP3K12 CCL4L2 CUL2 MARCKS CCL21 KRT7 DNAJB6 NAP1L1 RRAD HLA-DPA1 MIF COXFA4 PHLDA2 ZFP36L2 FKBP1A IHO1 SFN SERPINH1 COX6A1 SDC1 HMOX1 ICAM1 FTL RPS11 TUBA1A MYL12A ANXA1 HNRNPA1 NINJ1 EEF1D ARPC5 PPP1R14B IGFBP5 NDUFA9 NSA2 RPLP2 RPS5 AZGP1 KRT14 RPL30 SERPING1 XRCC5 ARRDC3 CNBP RPL32 SNX3 KDM1A CXCL13 RPL35A NTN4 CHI3L2 CRABP1 ACTN4 NCOR2 ZNF385B JUND SOX11 PTMA PET100 HSPA5 SERPINE1 PPA1 FLNA HSPB1 UBC MT-ND3 HLA-DPB1 PPP1CB SPARC C1R TPM2 RAB18 PRKDC ACTG2 CCNI COL4A2 RPL27 RGS1 TFAP2A SPARCL1 SFRP2 NUCLEOLIN SQSTM1 CLDN3 LYZ DSTN CTSL PIGR SERBP1 CRABP2 CAPNS1 SPDEF IRF2BP2 ODC1 NOTCH2 COL12A1 NDUFA11 ANXA2 TPM4 FCGBP DDIT4 CENPW CXCL9 PLXDC2 RPL28 ALDH7A1 GDF15 PERP TIMP2 TGFA SOD1 MARCO LAMP1 RTN3 ZFP36 RPS2 WARS1 CCL5 RPS3 ELF3 GNAS CST3 SSBP1 YBX1 COMP CHI3L1 SOX4 ISG15 TPBG PFN1 HSP90B1 SEMA3C MDH2 UBE2C CXCL2 DST PYURF FOXM1 SPP1 CTSK FXYD3 MICOS10 PFN2 GTPBP4 RCAN1 ZFP36L1 NDUFS5 SLC40A1 DHTKD1 ANO1 LAPTM5 CALML5 RPL31 APOC1 TAPBP UQCRQ RPS26 NPC2 TMEM256 HES4 CCN1 HDGF HNRNPK JTB TMBIM6 MORF4L1 FABP7 SEPHS1 EPHB4 KRT19 MYH9 RBP1 ZNHIT1 ANAPC16 ARF1 RPS25 PDIA4 CSDE1 JUNB SF3B5 ARPC1B PSAP COL4A1 CAMTA1 NDUFB9 PTGES3 NFIB RBM3 VCAM1 VIM MT-ND1 BAMBI ELAPOR1 ANKRD30A ADIRF RPS19 RAB2A CSTB TPT1 RPS12 LRRC75A RPL36AL ACOT13 PRELP JUN PDCD5 SYNM AMIGO2 SNRPB RSU1 IDI1 ROMO1 MZT2B COL17A1 RBM17 TRA2A SH3BGRL3 RPS15A GRN S100A11 KRTCAP2 CD52 PIP TOMM7 RHEB MGST3 C3 TUBA1B ST13 SRI ANXA5 RPL9 SNRPF NDUFB7 SET SRM SDHC MT-CO1 VCAN SYNC HSBP1 WAC NPM1 RPS24 YPEL3 ARMC10 RPL7A MT-ND5 ENY2 NDUFB3 FRMD4A IFI6 EIF3H GUK1 NDUFB1 RPL36A HNRNPA3 EIF3L TIMP1 PRMT1 COX7A2 SNRPG PLAAT4 MDK EIF3M TM4SF1 CTXN1 PHB2 DCN FAU S100A13 IMPDH2 PPP2R1A HNRNPA2B1 ADNP2 YWHAB IPO7 NDUFS2 RPL7 MMP7 ELOVL5 MYL9 YME1L1 RPL37A LMNA NET1 CORO1A CD59 HAND2 YWHAQ TPM3 FOXA1 IGFBP7 AGR3 REXO2 COX6B1 TSPO MTPN PFDN5 HLA-B TXNL1 HTRA3 EIF4A2 VDAC3 FIS1 C1QA FKBP4 EEF1B2 CD164 RPS9 UQCRH DCDC2 CD151 NUCKS1 TAF10 HMGA1 KRT6A ELF5 EIF3K HNRNPC CTSC OST4 HLA-DRB1 STAT1 TMEM258 ATP6V0E2 UQCRC1 NME1 CD44 PSMD4 XBP1 IGLL5 FASN LRATD1 DYNLL1 SFRP4 HSPA8 COX6C GAS6 LDHB STC2 CUTA SOD2 MARCKSL1 CEBPB YWHAZ SEC61G IER2 RPL12 LAMTOR5 SLC7A2 CDH1 RAD23B NR2F6 LDHA SLC25A3 CTSS TMEM123 TIMM8B MMP9 RPLP1 SRSF3 KCNC2 GSTP1 CSRP1 CTNNB1 TAGLN2 TXNIP MRFAP1 EFHD1 FN1 MAGED2 HNRNPH1 ITGB1 LSM3 IGFBP4 ACTB PDCD4 YBX3 TAP1 CEBPD NUPR1 SEC61B KRT23 TXNL4A B2M NDUFC2 OXTR CLDN4 CCN2 DYNLRB1 BGN HMGB1 C1QC SMIM22 ACTA1 CXCR4 NENF H3-3B KIF5B KRT6B RPL14 KLK10 HSP90AA1 EIF1 TMSB10 JCHAIN LAMB3 SERF2 HNRNPDL TFF1 APP MT1E GTF3C6 WLS CD9 SMDT1 TP53 EIF4G2 CDC123 TSC22D1 PKP1 SRGN GNPAT RPN2 RPL41 CNN1 MEST CCL22 RNASE1 RPL11 NCOA7 MLF2 MLPH SPIB GABRP DPY30 IL32 CST1 HTRA1 RPS3A DDX17 HLA-DQA1 RPL10 HLA-A DAP3 COL6A3 ODAM CD63 TRMT112 RPL23A CYBA SAA2 ARPC3 RPL29 CFL1 ENSA ENO1 PPP1R27 PPDPF PLVAP PARP1 HBA2 YWHAE ACKR1 JUP ARL6IP1 ARF4 UCHL1 TGFBI SDCCAG8 KRT16 FTO RPL19 MT-ATP8 TUBB KRT18 ATF3 P4HB MORF4L2 RPL22 COX7B CDKN2A TSTD1 KRT8 ADIPOR1 NT5DC2 SCD SSR4 TCP1 RHOB SUMO2 EIF3E RNF19A PIK3R1 WNK1 COL1A2 S100A14 CTSB THY1 BANF1 S100A2 HNRNPU SGK1 NDUFB11 KDELR2 UBA52 LARP4B HLA-DQB1 RPL15 CST6 TUFM PSMA7 RPL37 NDUFA1 UQCRB SLC12A2 FBXO32 TMED2 MT-CO3 RPS15 NONO GAPDH BTG1 EDF1 GJA1 TPM1 C1S RBM8A RPS27A KRT5 SERPINA1 FABP5 CRYAB RPS27L COMMD6 PTTG1IP ATP1B1 SLC39A6 SPINT2 REPIN1 DNAJA1 RPL13A WFDC2 HMGB2 MYH11 CSTA PKM RAN ARHGDIB PSMB4 DSG2 RPS20 APLP2 HLA-C MT-ND2 CYP27A1 RPL24 CCDC80 ENG SCGB3A1 HSPA1A ABRACL PI15 TIMP3 WDR83OS MUCL1 CD14 MFGE8 KRT15 LTB MRPS21 GPNMB PCNA RNPS1 HDAC2 TXNDC17 SRSF9 ME2 GSN ADAMTS4 MRPL33 HBB COL6A1 RCC2 MTCH1 NDUFB2 ADI1 FOSB FTH1 AREG ERRFI1 MT-ATP6 RPS4X MLIP TBCA MYLK FCER1G MRPL51 ANP32B AHNAK CTSA RPL17 TMSB15A CLU PPP1R14A RTN4 MGP GATA3 SMARCC1 FDPS RPL38 SF3B6 PEBP1 CX3CL1 LTF TMSB4X CCNY COL5A2 RPL26 PDIA6 RPL34 PRDX5 ARGLU1 ARPC1A CCL17 COL1A1 UBE2S KLF6 HNRNPD NHERF1 RPS13 PABPC1 PRR27 GGCX PCBP2 TSC22D4 CAPZB EIF5A RPL5 DUSP1 DSG1 S100A7 BRK1 RPS16 CXCL12 IRX3 SARAF ACP1 CALR NDUFB4 YWHAG UBL5 CALM3 HLA-F NACA CDC42 MYL6 CTSD HEBP2 LUM VGLL4 AGR2 PTN SLC25A6 RPLP0 UBE2D3 CXCL14 CKAP4 SKP1 SCGB2A2 TXN OAZ1 SLC25A39 NFKBIA SRP14 SRSF5 GTF2I NDUFA3 VAMP8 PARK7 SRP9 PRDX2 SLPI ATP6V1G1 FOS COX4I1 HSPE1 CCT5 EEF1A1 NDUFA13 TNC SCPEP1 MMP10 PRSS8 SAA1 CKS1B PFDN2 POSTN POLR2I PRDX6 CXCL10 ITGB2 IFI27 UQCR11 PRDX1 RPN1 CCDC152 TM7SF3 TMEM59 FAM171A1 PSMB3 TYROBP BTF3 PTPRF PCBP1 NUDT5 EIF4A1 RRM2 UQCR10 ACADVL MCM7 PLAT ACAA2 LMO4 MT-ND4 TOMM5 MPZ ANAPC11 S100A8 FRZB PPIA COL3A1 MMACHC CKS2 PPP4C RPS27 CHCHD2 GASK1B CTBP1 RAB7A RPL39 LAMTOR4 LSM4 CCND1 H2AZ1 RPS17 TFF3 RAC1 CTSH HSP90AB1 TUBA1C LAPTM4A TTYH1 PARD3 DSC2 RPL21 HMGN2 CCL28 DBI ARPC2 SRSF7 CD81 RPL18A MYL12B ATP6V1F REEP5 SNRPD1 FLNB CALM2 SFRP1 CD47 COX17 DEFB1 RPS21 DDX5 CIRBP EPCAM TBX3 KRT17 SNRPE CCL19 ACLY LGALS3 RPSA RPS14 SYNCRIP PTGDS PTHLH HDLBP LGMN STRAP RPS28 COX5B LY6E APOE ERGIC3 SUB1 TMEM9 CACYBP VPS4B MMP1 NME4 STMN1 RARRES1 ITM2B TACSTD2 ACTG1 HMGN1 EIF4B COTL1 ZG16B COX8A C1QB FUS DYNLT1 RPL6 LSM7 POLR2L MT1X
Column: 41467_2025_63185_MOESM6_ESM.xlsx-Fig_2-gimVI; 41467_2025_63185_MOESM6_ESM.xlsx-Fig_2-SpaGE; 41467_2025_63185_MOESM6_ESM.xlsx-Fig_2-Seurat; 41467_2025_63185_MOESM6_ESM.xlsx-Fig_2-SpaOTsc; 41467_2025_63185_MOESM6_ESM.xlsx-Fig_2-novoSpaRc; and 9 more

Paper: PMC12375071
